Source: Rummagene, which extracts columns of genes from supplementary tables. Genes are given as human symbols even where the study used another organism, and not in the table's order.

Genes (187): NR1H4, ABT1, TFCP2, GON4L, TLR2, TCERG1, ZNF526, L3MBTL1, NKIRAS2, VDR, IL6ST, C1D, PBRM1, ADNP, RLIM, CAND2, NR4A1, FLRT1, JUP, CRB2, SNAPC1, ZNF546, E2F8, BMP2, ZNF341, HIPK1, MED15, ILF3, FKBP1A, DNAJA3, EBF4, ING5, KMT2D, UBE2D2, GHR, TWIST2, DNMT3B, ITCH, MAD2L2, TAF13, CEP290, NCOA4, TSG101, AGRN, GLRX2, TRIM27, CNOT7, EDRF1, TRIM21, JAZF1, CSDE1, COMMD6, EGR4, MED30, DNAJB6, MAML1, PRMT5, CISH, RNF41, TRIM29, CACTIN, AVPR2, CSF1R, HDAC3, CDX4, WT1, DDX54, MAP2K2, NPAS4, TFB2M, THAP12, HBP1, ZIC1, CBFB, NAA15, NDFIP1, SETDB1, GPC3, FBXL15, PAF1, GNL3, SENP2, PURA, CD40, STAT6, MOSPD1, DGKQ, EEF1D, SAMD4A, FLNA, SAP18, TAX1BP1, POLR2C, LMX1A, CTNNB1, HSPA5, TFB1M, ELK1, ZNF226, PPP3CA, ZNF507, MOV10, BANP, ATF4, GLO1, DDX1, FZD7, TTF2, MAP2K1, NR4A2, ZBTB3, RBM39, FOXO4, CCDC22, MED19, HIF1A, PHF8, PTPN22, ZIC3, BRD4, HES7, TCIM, BRD8, PLEKHG5, SOX3, TNFSF10, ZNF644, FOSL1, QRICH1, NFYA, ZFP62, RPL6, AKAP8L, GLMP, MTPN, PHF6, CDK13, SMYD2, SRF, COMMD5, JAK2, POLR2G, HOXA1, MED1, PSIP1, DPY30, DDR2, CCDC85B, MAF1, TSHZ2, ZNF606, CNOT10, IRF2, PSMD9, ARID4A, POLR3F, NFATC2, POU6F1, CDK5RAP3, RBMX, FBXW7, NUP107, NFXL1, ZGPAT, RNF20, TXK, CSRNP2, LEO1, RAP2C, THOC5, DPF2, SET, PPP5C, NFKB1, TRIM14, TRIM25, SUMO2, ZFP64, CALR, SALL4, E2F1, SEMA4D, STAP2, STING1, ZBTB48, KMT2C, HMGB2
Column: 165TableS7.csv--HGNC_Gene_Symbol
Caption: Click here for additional data file

Genes (186): SETDB1, SIM1, ID2, AIRE, NFKB2, GLI3, PHB2, SND1, DRAP1, SKIL, EDF1, SMC3, MSX1, E2F7, RFX1, CERS3, DNMT3L, ZNF197, SOX11, MXD1, BARHL2, SOX1, NOTCH2, MBD3, ELL2, NKX2-3, ZBTB16, ESRRG, ARID4A, IRF1, NFKB1, NR4A1, AP2B1, DAXX, KLF4, CTBP2, UCHL5, HIC1, NFATC3, CERS6, PML, JUP, YAP1, STOX1, HSF1, CDK2AP1, KLF13, CEBPG, NPAS2, CHD8, ETV5, FOS, CREB3L1, HSF2, KDM1A, HLF, MUC1, NR5A2, RUVBL1, SREBF1, TAF7L, MED13, STAT5A, CERS2, MYC, FOXF2, CTNNB1, RREB1, NFATC2, PRDM1, COPS5, ETV6, EGR2, PAX3, TCF12, APOA4, GPS2, STAT5B, KAT2A, KLF9, SMAD5, MTDH, HOXA13, WWTR1, CERS4, MXI1, XBP1, H3C14, NEUROD2, TBX21, HNF4A, DOT1L, NR3C1, HIF3A, C1QBP, GRHL2, HNF1A, CDKN2A, THOC1, PAX5, PPP1R13L, ILF2, HTT, KAT6A, NEUROG1, GBX2, MDM2, RFXAP, ESR1, NOTCH1, ONECUT1, CTBP1, HMGB1, SATB1, KLF5, PPARA, SIRT2, SOX17, NCOA4, ATF6, SUPT16H, STAT4, TCF7L2, NUCLEOLIN, HSF4, ETV4, ZNF143, IRF8, LHX2, WT1, ARHGEF28, FOXL2, RFX5, TFAM, RUNX2, DMRT1, H1-2, WWC1, VAV2, HLX, SOX3, POU5F1, NEUROD6, SMARCB1, SNAI2, RBPJ, CREB1, SREBF2, IRF2, GATA3, NACC2, GMNN, NFKBIA, PGR, AR, FOXA1, PAX7, TSG101, BTG1, CERS5, STAT3, SP4, DEAF1, SMAD3, CITED4, BACH2, ID3, ING1, ELK1, EGR1, ZBTB7A, ZBTB20, RUNX1, THRB, HIF1A, CDKN3, TP63, HOXD3, EAF2, KLF3, SRF, STAT1, PARK7, ARNT2, NCOA2, RARG
Column: 165TableS8.csv--Upstream_Regulator
Caption: Click here for additional data file

Genes (89): RIPOR2, DNAJB9, NR0B2, ASAH1, FCGRT, HLA-DRB1, NR3C1, ADH4, AVP, MEST, F7, SC5D, ADSS2, MTMR7, QPCT, SENP2, ABHD6, CALR, ARNT, JAK2, ARHGEF3, GNAQ, E2F8, TRIM21, ARHGEF10, C8G, ARFGEF3, JUP, FSCN1, IDH1, CLDN3, BMP2, ABCG8, ACADS, GLIPR2, EIF4E, SLC68A1, PSMF1, BAG3, ABCF3, CASP3, FGF19, IFT20, HIF1A, BNIP3L, HSP90B1, PAPSS2, SNAPC1, CAMK1D, B2M, OMP, AARS1, ADH5, ACSS2, MDM2, SLC39A3, MSN, TUBA1C, CDC42, PIK3R5, ACTC1, IL12RB2, ZDBF2, ARF5, ILF3, CIRBP, AMD1, AKR1A1, EGR2, CNTN2, DSP, PKP4, CHMP1B, CIB2, DPAGT1, ABHD2, HOXA1, BLNK, AKR1B1, GUF1, FZD7, G6PC1, DCHS1, CTNNB1, FCER2, BAIAP2, CD74, PTGDS, STAT6
Column: 165TableS8.csv--Target_1
Caption: Click here for additional data file

Genes (64): TXN, ARNT, DSP, COL14A1, BAIAP2, AMD1, CHRNA7, ABHD2, C8G, TRIM25, ILF3, EIF4E, ABHD6, ARHGEF3, EXOSC8, ESS2, IL12RB2, RDH11, ADH4, AVP, VCAM1, MSH4, CTNNB1, FZD7, MTPN, ARL4A, CEP170B, NR0B1, G6PC1, HBP1, CASP3, BAG3, CHMP1B, MAP2K1, CDC42, NR3C1, ATAD3A, CAMK1D, DDX47, ACSS2, JUP, CADM1, HLA-DRB1, FOXD3, INHA, HSP90B1, FCER2, ADSS2, CYP7B1, EGR2, OMP, HNRNPA0, EIF4EBP2, FGF8, CASP8, BMP2, CMPK1, CLDN3, ACADS, TRIM21, SC5D, MDM2, HIF1A, MSN
Column: 165TableS8.csv--Target_2
Caption: Click here for additional data file

Genes (57): ACTC1, CTBS, CDK13, FCSK, NR3C1, ESS2, FCER2, CADM1, CD74, CASP8, EGR2, CTNNB1, AVP, HOXA1, F7, CASP3, BMP2, DSP, POR, AZIN1, AP3M1, PKP4, YPEL3, CYP7B1, PDCD10, EIF4E, HLA-DRB1, WIPF1, USP18, G6PC1, HIF1A, JAK2, STAT6, YPEL5, DPAGT1, TWIST2, ACSS2, TXN, IL12RB2, MEST, JUP, PTGDS, CIRBP, TSG101, INHA, NR0B2, GABARAP, AIP, SNX5, AKR1B1, MSN, CAMK1D, FLOT2, ATP5IF1, MDM2, CHEK1, ARNT
Column: 165TableS8.csv--Target_3
Caption: Click here for additional data file

Genes (47): DHH, DSP, CTSC, CHRNA7, OSBPL1A, IRF2, GFM1, CAMK1D, CLDN3, LIN28A, GJB1, SNAPC1, IDH1, USP18, C8G, FCER2, RHEB, DPM1, FLOT2, BMP2, TSG101, SAR1A, BAIAP2, NR3C1, DSCAM, GBE1, VCAM1, CTNNB1, EGR2, MCAM, CHEK1, CIRSR, G6PC1, TJP1, IL12RB2, JAK2, PTGR1, TWIST2, NR0B1, HIF1A, CH25H, ATP6V1A, BRD8, CASP3, INHA, YPEL5, YPEL3
Column: 165TableS8.csv--Target_4
Caption: Click here for additional data file

Genes (29): AP3M1, EXTL2, FSTL1, CASP3, AVP, WLS, GNAS, CSRP2, BNIP3L, MDM2, JAK2, HIF1A, CASP8, EXTL1, SYNE2, CS, IDH1, FGF8, JUP, FLOT2, CYP7B1, HTRA2, EIF4EBP2, GJB1, MTMR11, EGR2, RAB18, FOXD3, NR0B2
Column: 165TableS8.csv--Target_5
Caption: Click here for additional data file

Genes (30): HIF1A, EGR2, CTNNB1, MEST, SH3BP5, FCER2, LPCAT3, PPL, IL12RB2, GNAS, CBX1, KLHL20, FGF8, CHEK1, STARD7, FCSK, BET1L, RDH11, JUP, MCAM, ASAH1, PTGDS, G6PC1, TWIST2, TRIM21, JAK2, MDM2, GJB1, POR, NPAS1
Column: 165TableS8.csv--Target_6
Caption: Click here for additional data file

Genes (31): PCTP, TWIST2, RAB18, NR5A2, LIN28A, TCN2, HIF1A, IDH1, FCGRT, TSNAX, NDE1, BMP2, BRD8, INHA, PDCD5, FLOT1, GRIK2, VCAM1, HSD17B12, KAT5, EGR2, RIPOR2, FLOT2, FBLN1, GJB1, SLC5A8, CD74, G6PC1, COL14A1, MDM2, SH3BP5
Column: 165TableS8.csv--Target_7
Caption: Click here for additional data file

Genes (30): TRIM14, ELP1, PPL, NR0B2, CTNNB1, CSRP2, PPM1D, MDM2, GJB1, IDH1, BYSL, IFT56, USP18, GLIPR2, G6PC1, TRIM21, SWAP70, PPP1R14A, GBE1, NT5C2, ERG28, POR, HIF1A, SREBF1, EXTL2, GUF1, MED1, NR0B1, NNT, VPS51
Column: 165TableS8.csv--Target_8
Caption: Click here for additional data file

Genes (23): NR3C1, WDR90, PTGR1, MDM2, PRRG1, PTGDS, WLS, CHEK1, HBP1, KAT5, GRIK2, RAB9A, QPCT, CFAP298, DELE1, RBM25, HNRNPA0, GJB1, CTBS, YPEL3, TWIST2, LPCAT3, DLST
Column: 165TableS8.csv--Target_9
Caption: Click here for additional data file

Genes (22): SCARB2, PTGDS, QPCT, CTNNB1, GRHPR, MDM2, SLC22A23, NEK6, PDCD10, CLN3, SLC37A2, INHA, C8G, USP18, EGR2, TRIM24, IDH1, SIK3, RAB9A, SLC7A8, KLHL20, NR5A2
Column: 165TableS8.csv--Target_10
Caption: Click here for additional data file

Genes (21): NR0B2, VCAM1, MCAM, TJP1, DSP, MRPS14, NR3C1, MEST, STK17B, COG7, ELP1, FGF8, TAX1BP1, SAR1A, CHMP1B, WLS, SREBF1, TMPO, PTGR1, MTHFD1, NR0B1
Column: 165TableS8.csv--Target_11
Caption: Click here for additional data file

Genes (16): CIRSR, TSG101, JAK2, TRIM25, MEST, OSBPL1A, PIH1D1, EGR2, MTMR11, MTHFD1, TMBIM4, PAF1, CTNNB1, GNB5, SERINC2, PTGDS
Column: 165TableS8.csv--Target_12
Caption: Click here for additional data file

Genes (13): QPCT, CLDN3, PCNP, CTSC, HIF1A, WIPF1, EIF4E, RBBP4, TJP1, SEMA6A, RHEB, MSN, NR0B2
Column: 165TableS8.csv--Target_13
Caption: Click here for additional data file

Genes (13): TES, TSG101, RAB18, PIH1D1, TXN, FCGRT, SWAP70, CYP7B1, CTNNB1, SERINC2, HTRA2, SLC6A1, NR3C1
Column: 165TableS8.csv--Target_14
Caption: Click here for additional data file

Genes (13): TXN, WDR12, SMS, CYP7B1, TMPO, PTGR1, JUP, VTN, FSTL1, SAP18, VCAM1, FBLN1, SIK3
Column: 165TableS8.csv--Target_15
Caption: Click here for additional data file

Genes (11): YPEL3, HIF1A, SERTAD2, DDX47, MCAM, SF3B1, TJP1, VCAM1, WDR12, SLC6A1, FLOT2
Column: 165TableS8.csv--Target_16
Caption: Click here for additional data file

Genes (9): IDH1, SNX5, SMS, DLST, STK17B, YPEL3, GJB1, MED1, VCAM1
Column: 165TableS8.csv--Target_17
Caption: Click here for additional data file

Genes (7): DPM1, GNAQ, NAA15, MDM2, STARD7, YPEL3, TXN
Column: 165TableS8.csv--Target_18
Caption: Click here for additional data file

Genes (8): NR2F1, ZIC1, GNAS, WDR90, STX18, MSN, EPM2AIP1, VCAM1
Column: 165TableS8.csv--Target_19
Caption: Click here for additional data file

Genes (6): GNB1, TAX1BP1, PCTP, WDR12, MTHFD1, F7
Column: 165TableS8.csv--Target_20
Caption: Click here for additional data file

Genes (5): TM9SF4, PPL, HIF1A, RAMAC, VCAM1
Column: 165TableS8.csv--Target_21
Caption: Click here for additional data file

Genes (105): ZNF341, POLR2G, BMP2, SRF, ADNP, COMMD5, ZGPAT, TRIM14, HIF1A, FLRT1, ZIC1, STAP2, PURA, JAK2, VDR, TXK, CTNNB1, DPY30, FKBP1A, RNF41, IRF2, NR4A2, TRIM25, HBP1, PHF6, TAF13, CRB2, HDAC3, EBF4, NR1H4, LMX1A, DDR2, L3MBTL1, PLEKHG5, TRIM29, ABT1, TTF2, HIPK1, SOX3, MAML1, CNOT7, CCN3, ITCH, C1D, AGRN, SALL4, ZNF226, CSDE1, ZFP62, E2F1, PPP3CA, NCOA4, NFXL1, SEMA4D, TFCP2, DPF2, UBE2D2, CD40, MAD2L2, PTPN22, FBXW7, GPC3, RNF20, EDRF1, ZFP64, TWIST1, MOSPD1, CDX4, CCDC85B, CSRNP2, TLR2, AVPR2, NPAS4, TSHZ2, MED19, RBMX, ATF4, CCDC22, FLNA, NUP107, HES7, CDK13, POLR3F, PSIP1, FOSL1, NFKB1, EGR4, POU6F1, MED1, ZBTB48, RAP2C, BRD8, AKAP8L, NFATC2, ZBTB3, DGKQ, ZIC3, STING1, ELK1, DNAJA3, FOXO4, NR4A1, JUP, SENP2, NAA15
Column: 165.nxml--Human_Ensembl_ID
Caption: (Table S6). Of these, 70 (17.8%) had a GO term related to transcription regulation (**Table 1**)  Known transcriptional regulators associated with identified eQTL hotspotsDPF2MED19POLR2GRNF20CCDC85BCDX4DGKQEBF4FLRT1FOSL1FOXO4MAML1NFKB1NPAS4RAP2CRBMXSOX3UBE2D2ZBTB3ZIC1ZIC3HBP1IRF2SENP2TRIM27BRD8CNOT7COMMD5GPC3HDAC3HES7MOSPD1PHF6PPP3CAPURATMEM173TRIM25TTF2NCOA4ZNF226C1DCTNNB1CDK13HIF1AJAK2EDRF1ZFP62TLR2EGR4FBXW7NFXL1PSIP1TXKJUPDDR2SEMA4DSTAP2MED1TRIM29CRB2NOVATF4DNAJA3DPY30POLR3FSRFAKAP8LELK1ABT1TRIM14NAA15NUP107L3MBTL1NR1H4CD40CSRNP2HIPK1NFATC2NR4A1POU6F1RNF41SALL4TSHZ2TFCP2ZBTB48ZFP64AVPR2PLEKHG5PTPN22LIMX1ACCDC22FLNAMAD2L2AGRNADNPCSDE1E2F1ITCHTAF13TWIST2VDRZNF341ZGPATFKBP1ANR4A2BMP2

Genes (104): EDRF1, NR1H4, FLNA, NFXL1, NAA15, STING1, TSHZ2, ATF4, SENP2, JAK2, MAD2L2, DDR2, DPF2, CDK13, TAF13, CDX4, SOX3, TRIM14, HIPK1, PTPN22, RBMX, FLRT1, BRD8, E2F1, NFKB1, NR4A1, MAML1, SRF, ZFP62, MOSPD1, ZNF341, GPC3, TRIM29, NCOA4, NUP107, CRB2, HES7, FOSL1, ITCH, RNF20, ZBTB48, ZIC1, NR4A2, DGKQ, CCDC22, TTF2, RNF41, ZIC3, AKAP8L, DNAJA3, PURA, CCDC85B, ADNP, COMMD5, PLEKHG5, SALL4, PSIP1, RAP2C, FOXO4, DPY30, HBP1, BMP2, EBF4, EGR4, C1D, ELK1, JUP, IRF2, NPAS4, ZNF226, AVPR2, HIF1A, FBXW7, POLR3F, TRIM27, ZBTB3, POLR2G, STAP2, TWIST2, ABT1, POU6F1, FKBP1A, HDAC3, CNOT7, L3MBTL1, MED19, TFCP2, VDR, PHF6, PPP3CA, CTNNB1, AGRN, CSRNP2, UBE2D2, ZFP64, CD40, TLR2, NFATC2, SEMA4D, CSDE1, ZGPAT, MED1, TRIM25, TXK
Column: 165.nxml--Gene_Name

Paper: PMC5217106
